Paper: PMC3160348
Source: Rummagene, which extracts columns of genes from supplementary tables. Genes are given as human symbols even where the study used another organism, and not in the table's order.

Column: pone.0023900.s002.xls-719Probes_AffyAnnotations-Gene_Symbol
Caption: FDRs (less than 0.01) were associated with the differential expression of approximately 800 genes (**Table S2**)  List of differentially expressed gene with a FDR less than 0.01 in the 5 patients compared to controls. (XLS)  Click here for additional data file
Genes (493): AACS, AAK1, AARS1, ACO2, ACOX1, ACP2, ACTR1A, ADA, ADA2, AFF3, AGBL5, AGK, ALDH18A1, ALG14, ALG2, ALG5, ALG8, ALG9, ANG, ANKRD16, ANKRD37, ANKRD44, ANXA2, AP2B1, API5, APOBEC3B, AQP3, ARF4, ARHGAP24, ARMCX3, ASPHD2, ATL3, ATOX1, ATP11B, ATP13A1, ATP2A2, ATP5MC1, ATP8B2, ATXN1, AURKA, AVEN, B4GALT3, BCKDK, BCL2L11, BCL6, BID, BIK, BLM, BMP8B, BPNT2, BTN3A2, BUB1, C17orf58, C1GALT1C1, C21orf91, CADM1, CALHM6, CALU, CANX, CARHSP1, CASP10, CASP3, CAV1, CCDC167, CCDC43, CCDC47, CCNB1, CCNB2, CCNC, CCND2, CCNE1, CCPG1, CD320, CD38, CD59, CDC20, CDK2AP2, CDK5, CDK6, CDKN3, CDR2, CDV3, CENPU, CENPW, CEP128, CFLAR, CHAC2, CHST12, CHST15, CIAO1, CISD2, CITED2, CKAP2, CKS2, CLCC1, CLDND1, CLIC4, CLTC, CNKSR1, CNP, COMMD1, COPB2, COX5A, CRELD2, CSF2RB, CTDSP2, CXCR3, CYCS, CYRIA, CYTIP, DCAF12, DCPS, DCTN5, DDOST, DERL1, DERL3, DESI1, DEXI, DHDDS, DLGAP5, DNAJB11, DNAJC1, DNAJC3, DPH5, DRC9, DSTN, DTNB, DUSP5, DYRK2, EBF1, EHD4, EIF2S2, EIF4G1, ELL2, EMC2, EMC6, EMC9, ENTPD1, ERAP1, ERGIC2, ERLEC1, ERN1, ERO1A, ERP44, ETNK1, EZH2, FAM114A2, FAM20B, FBXO31, FGFR1OP2, FICD, FKBP11, FNDC3B, FTSJ1, FUT8, FXN, FYN, FZD7, GAB1, GABPB2, GALK2, GAPDH, GART, GFPT1, GGH, GINS1, GINS2, GLDC, GLG1, GLMP, GLRX, GLRX2, GLT8D1, GMNN, GMPPA, GOLGA1, GOPC, GORASP2, GOT1, GOT2, GPN2, GPRC5D, GSPT1, GSTP1, GYG1, H2AJ, H4C11, HCST, HDLBP, HERPUD1, HIBCH, HM13, HMBS, HMMR, HSD17B8, HSH2D, HSP90B1, HSPA13, HSPA5, HYCC1, HYOU1, IARS1, IDE, IDH2, IFI27L1, IFI35, IFNAR2, IGF1, IGL, IL2RB, IL6R, IL6ST, INSR, INTS13, ISG20, ITCH, ITFG1, ITM2C, JCHAIN, JPT1, KDELR2, KEAP1, KIF11, KIFAP3, KLF10, KNL1, KRTCAP2, LAMP2, LAMP5, LAP3, LAX1, LCN10, LDHA, LDLR, LEPROTL1, LGALS1, LGALS3, LIME1, LMAN1, LMAN2, LMO2, LNP1, LRRC59, LRRC8A, MAD2L1, MAN1A1, MAN1A2, MAN2A1, MANEA, MANF, MAP2K6, MCM6, MCUR1, MEI1, MELK, MESD, METTL1, MFSD8, MGAT2, MGLL, MIF, MKI67, MLEC, MOXD1, MPST, MR1, MRPS14, MSRB2, MTDH, MTHFD1L, MTHFD2, MXI1, MYBL2, MYDGF, MYO1D, MYO5A, NABP1, NAGA, NANS, NCAPD2, NCAPG, NDUFA11, NDUFAB1, NEU1, NFIL3, NHERF1, NLRX1, NT5DC2, NTAN1, NUCB1, NUCB2, NUDT21, NUS1, NXPE3, OAS1, OGT, ORMDL2, OSBP, OSTC, P4HB, PAM, PARP2, PCCB, PCLAF, PDIA4, PDIA5, PDIA6, PDK1, PDLIM2, PDXK, PEBP1, PEG10, PEMT, PERP, PFDN5, PGGT1B, PGM3, PHF19, PHGDH, PHPT1, PI4K2B, PIM2, PINK1, PLAAT2, PLAAT3, PLAGL2, PLIN2, PLOD3, PPCDC, PPIB, PPIF, PPIL1, PPOX, PRC1, PRDM1, PRDX4, PREB, PRMT2IP, PRR5, PSAT1, PSMA5, PSMB2, PSMC2, PSME2, PSME3, PTEN, PTTG1, PXMP4, RAB27A, RBM38, RBM47, RBMS1, RCBTB2, REEP5, RELL1, RFT1, RGCC, RHOB, RMDN1, RNASEH1, RNF141, RNF149, RNFT2, ROMO1, RPN1, RPN2, RRBP1, RRM2, RTN3, RUNX2, SAMD3, SAR1A, SAR1B, SCAMP2, SCARB2, SCO2, SDF2L1, SEC11C, SEC13, SEC14L1, SEC23B, SEC24A, SEC24D, SEC61A1, SEC61B, SEC61G, SEL1L, SELENOI, SELENOS, SELPLG, SEMA4A, SEPHS1, SEPTIN10, SERTAD2, SGCE, SH3GLB1, SHCBP1, SIL1, SLAMF1, SLAMF7, SLC16A14, SLC1A4, SLC33A1, SLC35B1, SLC38A10, SLC39A14, SLC44A1, SLC7A11, SLC7A5, SLFN13, SMC4, SNX5, SPATS2, SPCS1, SPCS2, SPCS3, SRA1, SRGN, SRM, SRP54, SRPRA, SRPRB, SSR1, SSR3, SSR4, SUB1, SURF4, TBL2, TENT5C, TFRC, THG1L, TIMM13, TIMM17A, TIMP2, TK1, TM9SF1, TM9SF3, TM9SF4, TMBIM6, TMED10, TMED5, TMEM184B, TMEM208, TMEM258, TMEM39A, TMEM41A, TMEM70, TNFRSF17, TP53I3, TPST2, TRABD, TRAM1, TRAM2, TRIB1, TRIM13, TRIP13, TSEN15, TSLIG3A, TST, TUBG1, TXN, TXNDC11, TXNDC15, TYMS, UAP1, UBA5, UBE2G1, UBE2J1, UBE3B, UBXN4, UCK2, UGGT1, UQCRQ, USP48, VARS2, VDR, VIM, WARS1, WDR41, WFS1, WIPI1, XBP1, XPO1, YARS1, YIF1A, YIF1B, YME1L1, ZBP1, ZBTB38, ZC3HAV1L, ZDHHC24, ZNF593, ZWINT

Column: pone.0023900.s001.xls-Feuille1-Gene_Symbol
Caption: RMA analysis of the 2,327 genes with initial p values of less than 0.05 (**Table S1**)  Non normalized data of the 17 patients and 8 controls with probe identification, gene names and statistics. List of genes with p-values less than 0.05 (Wilcoxon test).(XLS)  Click here for additional data file
Genes (1555): AACS, AARS1, ABCA7, ABCB7, ABCC4, ABCF2, ABHD6, ABI2, ABL1, ABLIM1, ABRACL, ACACB, ACOX1, ACOXL, ACP1, ACRV1, ACTMAP, ACTR1B, ACTR8, ADA, ADAM19, ADAM21, ADAP2, ADCK2, ADGRG6, ADK, ADM, ADPRH, ADRB2, AFF1, AGK, AGPS, AIFM2, AK2, AKAP8, AKR7A3, AKT1, AKT3, ALCAM, ALG10, ALG14, ALG3, ALG5, ALOX12, ALOX5, ALS2, AMACR, AMFR, AMN, ANAPC5, ANK2, ANKH, ANKHD1, ANKMY1, ANKRD11, ANKRD13C, ANKRD18A, ANKRD28, ANKRD37, ANKRD44, ANLN, ANO10, ANP32E, ANXA11, ANXA3, ANXA5, AP3S1, AP3S2, APCDD1, APH1A, APH1B, API5, APOBEC3F, APOD, APOL6, APOOL, APRT, AQP3, AQP9, AQR, ARAP1, ARB2A, ARCN1, ARF3, ARF4, ARF6, ARG1, ARHGAP17, ARHGAP24, ARHGAP35, ARHGAP5, ARHGAP9, ARHGEF2, ARHGEF7, ARIH1, ARL4A, ARL5B, ARMC1, ARMC2, ARMCX3, ARRDC1, ASB2, ASPM, ASTN1, ATF7IP, ATG7, ATOH7, ATP1B3, ATP2A3, ATP5F1A, ATP5MF, ATP8A1, ATRNL1, ATXN1, AVEN, AVIL, AXIN1, B4GALT1, B4GALT5, BACH1, BBS9, BCAS4, BCCIP, BCKDHA, BCL2L11, BCL6, BCL7C, BCL9L, BCOR, BEX3, BGLAP, BHLHA15, BHLHE40, BICDL1, BID, BIK, BIN3, BIRC5, BLCAP, BLM, BLZF1, BMF, BMP3, BMP6, BMP8B, BMPR2, BPNT2, BRCA2, BRD3, BRI3BP, BTBD2, BTBD9, BTG2, BTG3, BUB1, C10orf71, C1GALT1C1, C1QTNF3, C1orf53, C8orf58, C9orf72, CAB39L, CACNA1I, CACNG5, CADM2, CALML4, CALR, CALU, CAMK2N1, CANX, CAPS2, CARD11, CARD8, CASP3, CAT, CAV1, CBFA2T3, CC2D1B, CCAR2, CCBE1, CCDC167, CCDC43, CCDC47, CCDC50, CCDC85A, CCDC92, CCKBR, CCM2, CCNA2, CCNB1, CCNB2, CCNC, CCND1, CCND2, CCNG2, CCNI, CCNK, CCNQ, CCPG1, CD164, CD1C, CD1D, CD24, CD38, CD44, CD55, CD59, CD79B, CD82, CD84, CD86, CDC20, CDC23, CDC42EP3, CDC42SE2, CDC6, CDCA3, CDCA5, CDH26, CDH8, CDK6, CDKAL1, CDKL1, CDKN2C, CDKN3, CDR2, CEACAM1, CEACAM4, CEBPD, CELF2, CELSR2, CENPE, CENPU, CENPV, CEP128, CEP15, CEP164, CEP57L1, CEP85L, CEP89, CEP97, CERS4, CERS6, CFAP100, CFAP298, CFAP70, CFLAR, CHAC1, CHAC2, CHCHD7, CHCT1, CHEK1, CHL1, CHN2, CHPF, CHRM3, CHST12, CHTF8, CIRBP, CIZ1, CLCC1, CLCN5, CLDN18, CLIP2, CLIP4, CLMN, CLN5, CLSTN1, CLTB, CMIP, CNFN, CNGA1, CNKSR1, CNKSR2, CNNM3, CNOT1, CNPY2, CNPY3, CNTN4, COIL, COL24A1, COL4A6, COMMD1, COMMD3, COMMD6, COP1, COPA, COPB2, COPS7B, COQ3, COTL1, COX5A, COX7A2, CPEB4, CPNE8, CPS1, CR1, CRAT, CRBN, CREB3L2, CREM, CRIM1, CSGALNACT1, CSK, CSNK1D, CSNK1E, CTBP2, CTC1, CTDSP1, CTDSP2, CTH, CTNNA1, CTNNAL1, CTNNBL1, CTSB, CUL3, CUL7, CUX1, CXCL8, CXXC5, CYB561, CYB561A3, CYCS, CYP1A2, CYP2J2, CYP2R1, CYP2U1, CYTH3, CYTH4, CYTIP, DAPK3, DAW1, DBT, DCAF10, DCAF12, DCAF6, DCHS1, DCLRE1C, DCPS, DCTN5, DDAH1, DDAH2, DDOST, DDR1, DDR2, DDRGK1, DENND3, DEPDC4, DEPDC5, DERL1, DERL3, DESI1, DFFA, DGKG, DHPS, DIP2B, DIPK1A, DLAT, DLGAP5, DMGDH, DNAJA1, DNAJB11, DNAJC15, DNAJC3, DNM2, DOK1, DPCD, DPH5, DSE, DSTN, DTL, DTNA, DUS2, DUSP2, DYNC1H1, DYNLRB1, DYNLT3, DYRK2, E2F6, E2F7, E2F8, EDC3, EEF1A1, EEF1D, EEF1G, EFCAB13, EGLN1, EGLN2, EGR1, EGR2, EHBP1, EHD1, EHD4, EIF2AK2, EIF2AK4, EIF2S1, EIF2S2, EIF3L, EIF4EBP2, EIF4ENIF1, EIF5B, ELAVL1, ELAVL2, ELF1, ELL2, ELMOD2, ELN, ELOA, ELP4, EMB, EMC2, EMC6, EML2, ENAH, ENC1, ENO2, EOLA1, EP400, EPB41L4B, EPHA5, EPSTI1, ERAP1, ERBB4, ERBIN, ERC1, ERLEC1, ERO1A, ERP44, ESPL1, ESR1, ESYT1, ETFA, ETNK1, EXOC4, EXOSC3, EZH2, FAF2, FAH, FAM110A, FAM114A2, FAM13A, FAM162A, FAM3C, FANCI, FAR2, FAS, FBXL17, FBXL20, FBXO16, FBXO2, FBXO6, FCGRT, FCHO1, FCHO2, FCRL5, FCRLA, FDFT1, FERMT2, FGA, FGD2, FH, FHL1, FHL2, FICD, FKBP11, FKBP4, FKBP5, FLNB, FNBP4, FNDC3A, FNDC3B, FOXJ2, FOXK2, FOXM1, FOXN3, FOXP1, FOXRED1, FRAT1, FTSJ1, FUT1, FXN, FXR1, FYN, G6PC3, GAB1, GAB2, GALNS, GALNT11, GALNT14, GALNT2, GAMT, GARRE1, GART, GAS6, GATAD1, GATAD2A, GCN1, GCSAM, GFOD2, GGCX, GGH, GGPS1, GGT1, GINS2, GINS3, GJB3, GKAP1, GLB1L, GLIPR1, GLP1R, GLRA3, GLT8D1, GLYAT, GLYR1, GMNN, GMPPB, GNA14, GNB1, GNG11, GNL3, GNPTAB, GNS, GOLGA1, GOLGB1, GOLT1B, GORASP2, GPATCH2L, GPC5, GPHRA, GPM6A, GPR107, GPR137B, GPRC5D, GRAP, GRHPR, GRTP1, GTF2A1, GTPBP3, GTSE1, GYG1, H1-2, H2AC15, H3-3B, H3C10, HABP4, HADH, HAGH, HAPSTR1, HDAC1, HDAC4, HDAC5, HDLBP, HECA, HEXD, HGD, HIBCH, HIPK3, HIVEP2, HK1, HLA-A, HLA-C, HM13, HMGB3, HMMR, HNRNPR, HNRNPU, HOGA1, HOXA2, HOXB2, HPGD, HSF2, HSH2D, HSP90B1, HSPA13, HSPA5, HSPD1, HTT, HUWE1, HYCC1, HYOU1, IARS1, IBTK, ICAM3, ICE1, ICE2, ICOS, IDE, IDH3A, IDS, IER2, IER3IP1, IFI27, IFI27L1, IFI44, IFI44L, IFI6, IFITM1, IFT56, IGF1, IGFBP4, IGL, IKZF1, IL10RA, IL10RB, IL12B, IL13RA1, IL18BP, IL2RB, IL6ST, IL7, ILDR1, ING1, INPP4A, INPP5A, INSR, IQGAP1, IRF4, IRF5, ISG15, ISG20, ITGA6, ITGAX, ITGB8, ITGBL1, ITIH4, ITM2A, IVD, JAM3, JCHAIN, JDP2, KAT8, KBTBD8, KCNAB3, KCNJ1, KCNK6, KCNN3, KCTD1, KCTD18, KCTD20, KCTD6, KDELR2, KDM2B, KIAA1143, KIFAP3, KLF12, KLHL20, KLHL36, KLHL7, KLK1, KLK4, KMT5B, KNL1, KNSTRN, KRT2, KYAT1, KYNU, L2HGDH, L3HYPDH, LAMA2, LAMC1, LAMP2, LAMP5, LAMTOR5, LANCL2, LAP3, LARP1B, LAT, LCMT2, LCN10, LDAF1, LDHA, LDHAL6B, LDLR, LFNG, LGALS14, LGALS3, LGALS3BP, LGALS4, LGMN, LHFPL6, LILRA4, LILRB4, LIMD1, LIMK2, LIN52, LMAN2, LNPK, LOC389831, LONRF1, LPAR6, LPIN2, LRCH4, LRP2BP, LRPPRC, LRRC1, LRRC27, LRRC59, LRRFIP1, LRSAM1, LSM4, LTB, LTBP3, LY86, LYN, LYZL1, MACROH2A1, MAD2L1, MAGEE1, MAML2, MAN1A1, MAN2B2, MANEA, MANF, MAP2K5, MAP2K6, MAP3K1, MAP3K14, MAP3K3, MAP3K6, MAP3K7CL, MAP4, MAP4K3, MAPK1, MAPK4, MAPK9, MAPRE1, MARK3, MAST4, MASTL, MBNL2, MCC, MCEE, MCL1, MCM10, MCM5, MCM9, ME2, MED13, MED13L, MED14, MED26, MED27, MELK, MESD, MET, METTL15, METTL21A, METTL8, MFAP3, MFF, MFSD12, MGLL, MICOS10, MIMS2, MINAR1, MINPP1, MIX23, MKI67, MKLN1, MKNK2, MLEC, MLLT10, MMAB, MMD, MMGT1, MMP12, MMP24, MMP25, MOB3B, MORN1, MOXD1, MPC1, MPEG1, MPO, MPP7, MPZL1, MRPL10, MRPL19, MRPL3, MRPL35, MRPL37, MRPS16, MRPS22, MRRF, MRS2, MT1X, MTDH, MTF2, MTFR1, MTHFD1, MTHFD1L, MTHFD2, MTMR1, MTMR9, MTRF1L, MUC5AC, MXD1, MYBL2, MYCN, MYDGF, MYEF2, MYO5B, MYO6, NAA30, NAAA, NAALADL1, NAALADL2, NACA, NADK2, NANS, NAP1L1, NAV1, NCAM1, NCAPG, NCAPG2, NCAPH, NCBP1, NCF4, NCR3, NDEL1, NDFIP1, NDFIP2, NDST2, NDUFA6, NDUFB2, NDUFB6, NDUFB8, NDUFV2, NECAP1, NECTIN3, NET1, NEUROD1, NFATC2, NFRKB, NIBAN3, NKTR, NLRC5, NLRP2, NLRP7, NME1, NME3, NME4, NOCT, NOL7, NOLC1, NONO, NOP14, NOP16, NOP53, NOTCH2, NPM1, NRF1, NRM, NRP2, NRROS, NSD2, NSL1, NT5C3A, NT5DC1, NTN1, NTN3, NUCB2, NUFIP2, NUP153, NUP214, NUP98, NUS1, NUTF2, NXPE3, OAS2, OAS3, OCIAD2, ODF1, OGDH, OGFOD2, OGT, OIP5, OLFML2A, ORAI3, ORC1, OSBP, OSBPL10, OSBPL8, OSTC, OTUD7B, OTX2, P4HB, PA2G4, PACS1, PACSIN2, PAFAH1B2, PAICS, PAIP1, PALD1, PAM, PANK4, PAPOLG, PAQR7, PARP11, PARP14, PARP2, PARVG, PATZ1, PAWR, PBK, PBRM1, PCBP2, PCCA, PCDH7, PCDHB1, PCGF3, PCLAF, PCNX1, PCNX4, PCSK7, PCYT1A, PCYT1B, PCYT2, PDCD2, PDE1A, PDE3B, PDIA4, PDIA5, PDIA6, PDK1, PDLIM1, PDLIM2, PDPK1, PDXK, PDZD8, PECAM1, PELI3, PELO, PENK, PEPD, PFDN5, PGAP1, PGBD3, PGM2L1, PGRMC1, PGS1, PHACTR1, PHACTR2, PHF19, PHF23, PHKA2, PHLPP2, PHPT1, PHTF1, PI4K2B, PIF1, PIGC, PIK3C2A, PIK3C2G, PIK3CA, PIK3CG, PIK3R3, PINK1, PIPOX, PKD2, PKIA, PLAA, PLAAT2, PLAGL2, PLCB1, PLCB4, PLEC, PLEKHA8, PLGLB1, PLIN2, PLXNA2, PMEPA1, PMM2, PMP22, PNISR, PNMA3, PNO1, PNPLA4, POLA2, POLD4, POLE2, POLR1G, POLR1H, POLR3D, POPDC1, POU2F2, POU4F2, PPCDC, PPIA, PPIB, PPM1F, PPP1R16B, PPP1R7, PPP2R2B, PPP2R5D, PPP3CA, PRCP, PRDM1, PRDM13, PRDM2, PRDX4, PREP, PRICKLE1, PRKCB, PRKCE, PRMT7, PROX1, PRPS1, PRR14L, PRSS2, PRUNE1, PRXL2A, PSAT1, PSMA3, PSMA4, PSMA5, PSMA6, PSMB2, PSMC2, PSMD11, PSME2, PSME3, PSPC1, PTBP1, PTBP3, PTDSS1, PTGR3, PTK7, PTP4A2, PTP4A3, PTPN12, PTPN18, PTPN6, PTPRD, PURA, PUS7L, PYCR1, PYM1, QRSL1, QTMAN, R3HDM2, RAB11FIP1, RAB11FIP4, RAB1A, RAB35, RABGAP1L, RABL6, RAC1, RAC2, RAD51, RAD51B, RAP1GDS1, RAPGEF2, RARS1, RASSF2, RASSF5, RBM14, RBM15, RBMS1, RBMS3, RCBTB2, RDH12, RDH5, REEP4, REEP5, RER1, RETREG2, RFC1, RFC3, RFX2, RGP1, RGS13, RGS7, RHBDD3, RHBDF2, RHNO1, RHOB, RHOBTB3, RHOF, RIN3, RINT1, RMDN1, RMI2, RMP64, RNASE2, RNASE4, RNF114, RNF135, RNF141, RNF149, RNF213, RNF216, RNF217, ROBO2, ROR1, RORA, RPA1, RPAIN, RPL10, RPL13, RPL13A, RPL15, RPL26L1, RPL3, RPL35A, RPL37, RPL5, RPN1, RPP14, RPS10, RPS16, RPS17, RPS21, RPS23, RPS6KA1, RPS6KA2, RPUSD3, RRBP1, RRM2, RSAD2, RSPH9, RTF2, RTL10, RTL6, RTN3, RTN4, RWDD2B, S1PR3, SAP18, SAP30, SAPCD2, SAR1A, SAR1B, SAV1, SBK1, SBNO1, SCAF11, SCAMP5, SCARB2, SCD5, SCFD1, SCG5, SCIN, SCN11A, SCO1, SCRN1, SDC1, SDF2L1, SEC11C, SEC13, SEC14L1, SEC16B, SEC22A, SEC24A, SEC24D, SEC61A1, SEC61B, SEC61G, SEC63, SEL1L, SELENOI, SELENOS, SEMA3G, SEMA4A, SEPHS1, SERGEF, SERP1, SERPINA12, SERPINB13, SERPINB8, SERTAD2, SFXN1, SGF29, SGPL1, SGPP1, SGPP2, SGSM1, SH3BP4, SH3D19, SH3GLB1, SH3PXD2A, SH3RF1, SHCBP1, SHKBP1, SHLD1, SHMT1, SIGLEC10, SIGLEC5, SIK2, SIRPB1, SKAP2, SKP2, SLA, SLA2, SLAMF1, SLAMF7, SLC11A1, SLC11A2, SLC12A2, SLC12A6, SLC12A8, SLC1A3, SLC1A4, SLC24A3, SLC25A1, SLC25A13, SLC25A16, SLC25A26, SLC25A37, SLC25A46, SLC25A51, SLC2A3, SLC2A4RG, SLC2A5, SLC30A5, SLC30A6, SLC33A1, SLC35B1, SLC35B4, SLC35F2, SLC35F6, SLC35H1, SLC37A3, SLC38A5, SLC39A10, SLC39A8, SLC39A9, SLC41A2, SLC41A3, SLC43A2, SLC44A1, SLC45A4, SLC4A5, SLC66A2, SLC66A3, SLC67A1, SLC6A16, SLC6A6, SLC7A11, SLC7A6, SLC9A6, SLCO3A1, SLCO5A1, SLPI, SMARCD2, SMC2, SMC4, SMDT1, SMG7, SMIM29, SMOX, SNCA, SNF8, SNN, SNX12, SNX25, SOX7, SP1, SP2, SPATA33, SPATA6L, SPATS2, SPATS2L, SPCS1, SPCS2, SPCS3, SPECC1L, SPIB, SPINT1, SPOCD1, SPOCK2, SQOR, SRA1, SREK1IP1, SRP19, SRP54, SRP72, SRPK1, SRPRA, SRSF4, SRSF7, SS18, SSBP4, SSMEM1, SSR1, SSR2, SSR3, SSR4, ST13, ST14, ST3GAL5, STAM2, STAMBPL1, STARD5, STAT1, STAT3, STAT4, STBD1, STIL, STING1, STK10, STK11, STK33, STOM, STRAP, STRN, STT3B, STX17, SUB1, SUCLA2, SUMF1, SUOX, SUSD6, SV2C, SVBP, SYK, SYNPO2, SYT1, SYT9, SYTL3, TACR2, TAF4, TASOR2, TBC1D1, TBC1D10C, TBC1D22A, TBC1D22B, TBC1D2B, TBC1D7, TBC1D9, TBCEL, TBL2, TBX21, TCEA1, TCF3, TCP11L2, TDRKH, TEDDM1, TENM2, TENT5C, TFDP1, TFDP2, TGOLN2, THAP12, THBD, THRB, TIMM17A, TIMM23, TIMM44, TIMM8A, TIPE1, TK1, TKFC, TLCD4, TLE1, TLE3, TLR10, TLR6, TM9SF4, TMBIM6, TMCO1, TMED10, TMED2, TMED8, TMED9, TMEM109, TMEM121, TMEM127, TMEM129, TMEM134, TMEM140, TMEM164, TMEM17, TMEM200A, TMEM248, TMEM273, TMEM39A, TMEM41B, TMEM63A, TMEM70, TMEM9B, TMOD2, TMPRSS2, TNFAIP6, TNFRSF14, TNFRSF17, TNFSF9, TNIK, TNS3, TOP1MT, TOP2A, TOP3B, TOX2, TP53I13, TPM1, TPRG1, TPRG1L, TPST1, TPX2, TRAF3IP2, TRAF5, TRAM1, TRAPPC2L, TRAPPC3, TRIB1, TRIM2, TRIM4, TRIM41, TRIM45, TRIM68, TRIP13, TRIP6, TRMT1L, TRPV6, TSC22D2, TSEN15, TSFM, TSG101, TSHB, TSHR, TSHZ1, TSLIG3A, TSLIG3C, TSN, TSPAN4, TTC12, TTC19, TTC8, TTL, TTN, TUBG1, TUBGCP2, TUFT1, TXN, TXNDC11, TXNDC15, TXNDC5, TYMS, UAP1, UBA5, UBE2E2, UBE2G1, UBE2H, UBE2J1, UBE2L3, UBE2R2, UBE3B, UBE3C, UBQLN1, UBTD2, UBTF, UBXN4, UBXN8, UCHL1, UGGT2, UGT2B7, UHRF1, UIMC1, UNC119, UQCC2, USE1, USF2, USP13, USP16, USP36, USP44, USP47, USP48, USP49, USP51, USP6, USP7, VAC14, VANGL1, VASH2, VDAC1, VDR, VEGFA, VGLL4, VHL, VIL1, WARS2, WASF2, WDFY2, WDFY4, WDR1, WDR41, WDR45, WDR5, WDR81, WDTC1, WFS1, WIPI1, WNT2B, WTAP, WWP2, XBP1, XPO1, XPO4, XRCC4, XRCC5, YARS1, YES1, YME1L1, YWHAG, YY1, ZAR1, ZBED8L, ZBTB14, ZBTB20, ZBTB38, ZBTB4, ZBTB44, ZC2HC1B, ZCCHC14, ZDHHC14, ZDHHC16, ZDHHC21, ZDHHC7, ZFAND3, ZNF141, ZNF174, ZNF275, ZNF280B, ZNF286A, ZNF287, ZNF30, ZNF311, ZNF35, ZNF395, ZNF407, ZNF426, ZNF443, ZNF48, ZNF483, ZNF500, ZNF512, ZNF516, ZNF528, ZNF552, ZNF559, ZNF579, ZNF592, ZNF596, ZNF614, ZNF746, ZNF747, ZNF75A, ZNF768, ZNF84, ZNRD2, ZRANB2, ZRANB3, ZWINT, ZYX
